Paper: PMC10714778
Source: Rummagene, which extracts columns of genes from supplementary tables. Genes are given as human symbols even where the study used another organism, and not in the table's order.

Column: spectrum.02751-23-s0001.docx-0-ATM
Caption: spectrum.02751-23-s0001.docxList of abbreviations, Fig. S1 to S9, and Tables S1 to S5  Click here for additional data file
Genes (42): GINS2, TM9SF4, FANCD2, CKAP2, NUSAP1, BST2, ISG15, DDR1, KNSTRN, BRCA1, LTA, MX1, U2AF2, TP53BP1, SRSF1, SLC38A3, MTR, AKR1C3, NCAPH, TACC3, PCNA, TPSG1, RFC3, ZWILCH, NCAPD3, CENPU, PLK1, CKAP2L, NDC80, FANCG, BMP1, UBE2C, PML, ILF3, CEP55, IFIT1, CHEK2, ATR, TOP2A, UHRF1, GGT5, IQGAP3

Column: spectrum.02751-23-s0001.docx-4-Gene_name
Caption: spectrum.02751-23-s0001.docxList of abbreviations, Fig. S1 to S9, and Tables S1 to S5  Click here for additional data file
Genes (9): PODXL, KLF4, NFIX, ALDH1L1, SOX9, AQP4, GFAP, NANOG, S100B

Column: spectrum.02751-23-s0001.docx-5-1A-_NON_TISSUE_SPECIFIC
Caption: spectrum.02751-23-s0001.docxList of abbreviations, Fig. S1 to S9, and Tables S1 to S5  Click here for additional data file
Genes (66): ITGA11, ITGB6, ITGAE, GNAI3, GNAT3, ITGAX, ITGB5, GNAO1, ITGA6, ITGB1BP1, ITGA2, GNAT1, ITGA9, GNAL, ITGAL, GNAT2, ITGA2B, ITGB8, GNA14, ITGB1BP2, ITGB1, ITGA3, ITGB7, HLA-C, ITGB2, GNAZ, CD47, CD63, TFR2, ITGA1, HSPG2, CD59, GNAI1, GNA13, ITGB4, GNAS, CD82, NT5E, SDC1, ADAM10, ITGAV, ITGA7, SDC4, CD55, ITGAD, GNA12, LAMP2, GNA11, SDC3, GNAI2, ITGA8, SHH, HLA-A, CD81, GNA15, GNAQ, BSG, ITGA4, SDC2, HLA-B, ITGB3, ITGAM, ITGA10, LAMP1, ITGA5, ITGBL1

Column: spectrum.02751-23-s0001.docx-5-1B-_CELL_TISSUE_SPECIFIC
Caption: spectrum.02751-23-s0001.docxList of abbreviations, Fig. S1 to S9, and Tables S1 to S5  Click here for additional data file
Genes (33): ITGA2B, GYPA, CD38, CD302, CD53, CD300LB, CD300E, CD14, EPCAM, ABCC1, CD34, CD300LF, CD3D, CD3E, CD300LG, CD37, CD3G, TSPAN8, ERBB2, GP9, CD300C, CD9, THY1, CD320, RNASEH2A, CD300A, CD300LD, PTPRC, CD300H, CD33, APP, HLA-DPB1, CD36

Column: spectrum.02751-23-s0001.docx-5-2A-_WITH_LIPID_OR_MEMBRANE_PROTEIN_BINDING_ABILITY
Caption: spectrum.02751-23-s0001.docxList of abbreviations, Fig. S1 to S9, and Tables S1 to S5  Click here for additional data file
Genes (49): ARF6, ANXA4, ANXA9, CHMP1A, RHOA, MAPT, ANXA6, CHMP1B, CHMP5, HSPA8, CAVIN4, ANXA5, ANXA8, VPS4B, ANXA2R, CHMP3, ANXA1, CAV3, PDCD6IP, ANXA11, HSP90AB1, EHD4, CHMP2B, CHMP4A, TSG101, EHD3, CHMP7, SDCBP, CHMP2A, FLOT1, ANXA3, VPS4A, ANXA2, CHMP4C, ANXA8L1, CAV1, ANXA7, EHD1, ARRDC1, CAVIN3, CAV2, CHMP4B, FLOT2, CHMP6, CAVIN1, EHD2, CAVIN2, ANXA10, ANXA13

Column: spectrum.02751-23-s0001.docx-5-2B-_PROMISCUOUS_INCORPORATION_IN_EVs
Caption: spectrum.02751-23-s0001.docxList of abbreviations, Fig. S1 to S9, and Tables S1 to S5  Click here for additional data file
Genes (61): TUBA1C, TUBGCP6, TUBE1, TUBA1A, ACTA1, TUBB2A, ACTG1, TUBGCP5, TUBGCP4, ACTA2, TUBGCP3, ACTR8, TUBD1, TUBA8, ACTRT1, ACTL7B, TUBA1B, ACTL7A, TUBA4A, ACTL10, TUBB8B, TUBG2, TUBG1, ACTR3C, GAPDH, TUBB6, ACTBL2, ACTC1, TUBB2B, TUBA4B, TUBA3E, ACTN1, TUBAL3, ACTN4, TUBB8, ACTB, TUBA3D, TUBB, ACTL6B, ACTL8, TUBB4B, HSPA1A, ACTL6A, TUBB4A, ACTR3, ACTR5, ACTN3, ACTRT2, ACTR3B, ACTRT3, ACTR1A, ACTR10, TUBB3, ACTR6, ACTR2, ACTL9, ACTG2, ACTN2, TUBGCP2, TUBA3C, TUBB1

Column: spectrum.02751-23-s0001.docx-5-3B-_PROTEIN_AND_PROTEIN_NUCLEIC_ACID_AGGREGATES
Caption: spectrum.02751-23-s0001.docxList of abbreviations, Fig. S1 to S9, and Tables S1 to S5  Click here for additional data file
Genes (153): RPS12, MRPL2, RPS20, MRPL38, MRPS5, RPS3A, RPL36A, RPL11, MRPL27, RPS13, RPS9, RPL37, MRPL18, RPS15A, RPL41, MRPL30, DAP3, RPL15, RPL9, RPL31, MRPS34, RPS17, MRPL1, RPS19, RPL10, RPL35A, RPS5, RPL4, RPS6, MRPL44, MRPL48, RPL30, RPL36, MRPS21, MRPS18A, MRPS26, MRPL34, RPS27, RPL23, MRPL11, RPS16, MRPS23, MRPL16, MRPL54, MRPL53, MRPS18B, RPL13, MRPL49, RPL27, RPS29, MRPS12, RPL37A, MRPS6, MRPL9, RPL18, MRPL23, MRPL45, MRPL3, MRPS30, MRPL57, RPL39, MRPL19, MRPL43, MRPL35, MRPS24, MRPS2, RPL13A, RPS8, RPL7, MRPL39, RPS10, RPL35, RPL26, MRPS7, RPL12, MRPS22, MRPS15, RPL19, RPS18, MRPS33, MRPL46, RPS21, RPS26, MRPL42, MRPL13, MRPL36, RPS15, RPL10A, MRPS10, MRPL21, MRPL40, RPL24, MRPL50, RPL17, MRPL32, RPL28, RPL23A, MRPL52, RPS3, RPS28, MRPL15, MRPL51, RPL7A, MRPS35, MRPL55, RPL3L, RPL18A, MRPS25, MRPL33, RPS24, RPL21, MRPS9, MRPL24, RPSA, RPL8, UMOD, MRPL10, MRPS16, RPS11, MRPL41, RPL32, RPL34, MRPL4, MRPS14, MRPL37, MRPS31, MRPL12, MRPL20, RPS23, MRPL22, MRPL17, RPS7, MRPS28, MRPS11, RPS25, KGD4, RPL27A, RPL5, MRPL47, RPL14, RPL38, MRPL14, MRPS27, RPS27L, MRPS17, RPL6, RPS2, MRPS18C, MRPL28, RPL3, RPL29, RPS14, RPL22
